Source: Rummagene, which extracts columns of genes from supplementary tables. Genes are given as human symbols even where the study used another organism, and not in the table's order.

Genes (8): CYP1A2 CYP2A6 CYP2B6 CYP2C19 CYP2C9 CYP2D6 CYP2E1 CYP3A4
Column: 41598_2024_63535_MOESM1_ESM.docx-3-CYP_types

Genes (9): UGT1A1 UGT1A10 UGT1A3 UGT1A4 UGT1A6 UGT1A8 UGT1A9 UGT2B15 UGT2B7
Column: 41598_2024_63535_MOESM1_ESM.docx-4-Compound

Paper: PMC11150261
